Paper: PMC13740322
Gene lists read by software from the paper's tables and supplementary files (Rummagene). Names were converted to human gene symbols, whatever the organism studied; row order is not kept.

Column: 41416_2026_3577_MOESM1_ESM.xlsx-Supplementary_table_2-Moffitt_s_genes
Genes (24): ANXA8L1, AREG, CST6, CTSV, DHRS9, FGFBP1, GPR87, KRT15, KRT17, KRT6A, KRT6C, KRT7, LEMD1, LY6D, S100A2, SACK1A, SCEL, SERPINB3, SERPINB4, SLC2A1, SPRR1B, SPRR3, TNS4, VGLL1

Column: 41416_2026_3577_MOESM1_ESM.xlsx-Supplementary_table_2-Unnamed_1
Genes (25): AGR2, AGR3, ANXA10, BTNL8, CDH17, CEACAM6, CLRN3, CTSE, CYP3A7, FAM3D, GATA6, KRT20, LGALS4, LYZ, MYO1A, PLA2G10, PRR15L, REG4, SPINK4, ST6GALNAC1, TFF1, TFF2, TFF3, TSPAN8, VSIG2

Column: 41416_2026_3577_MOESM1_ESM.xlsx-Supplementary_Table_3-Custom_gene_panel_for_Xenium_In_Situ
Genes (50): ACACA, ACACB, ACLY, ACSL3, ACSL5, ACTA2, ADAM10, AFP, AGR2, AGR3, AKT1, ALB, ALG3, ALG8, AMY2A, ANLN, ANXA10, ANXA8L1, APOBEC3A, APOBEC3B, AREG, ATF4, B3GNT5, B4GALNT1, B4GALT3, B4GALT5, BCL2, BCL6, BTNL8, C1GALT1, C1GALT1C1, C5orf46, CA9, CCN2, CCN3, CCR7, CD14, CD163, CD19, CD1C, CD226, CD24, CD300A, CD300C, CD300LB, CD300LF, CD34, CD36, CD3D, CD3E

Column: 41416_2026_3577_MOESM1_ESM.xlsx-Supplementary_Table_3-Unnamed_1
Genes (50): CD3G, CD4, CD40, CD44, CD48, CD68, CD74, CD80, CD86, CD8A, CD8B, CD96, CDH1, CDH17, CDH2, CEACAM5, CEACAM6, CEACAM8, CFD, CIITA, CLEC10A, CLEC17A, CLEC4A, CLRN3, CMAS, COL1A1, COL1A2, CPA1, CST6, CTBP2, CTLA4, CTSE, CTSV, CXCL12, CXCL8, CYP3A4, CYP3A7, DDAH2, DDIT3, DHRS9, EGF, EIF2A, EIF2AK2, EIF2AK3, ELOVL6, ENO1, ENPP3, EPCAM, ERBB2, ERN1

Column: 41416_2026_3577_MOESM1_ESM.xlsx-Supplementary_Table_3-Unnamed_2
Genes (50): FADS1, FADS2, FAM3D, FAP, FAS, FASN, FCGR3A, FCGR3B, FDFT1, FGFBP1, FOXP3, FSCN1, FSTL3, FUT1, FUT2, FUT3, FUT4, FUT7, FUT8, FUT9, GALNT10, GALNT16, GALNT2, GAST, GATA3, GATA6, GDF15, GFRAL, GHRL, GPNMB, GPR87, GZMA, GZMB, HAVCR2, HGF, HIF1A, HMGCR, HNF4A, ICAM1, IDH1, IDH2, IFNG, IL10, IL11, IL12A, IL12B, IL17A, IL1B, IL2, SACK1A

Column: 41416_2026_3577_MOESM1_ESM.xlsx-Supplementary_Table_3-Unnamed_3
Genes (50): IL4, IL6, INS, ISLR, ITGAM, ITGAV, ITGAX, ITGB3, ITGB5, KLF4, KLRK1, KRT15, KRT17, KRT19, KRT20, KRT6A, KRT6C, KRT7, LDHA, LDLR, LEMD1, LGALS1, LGALS2, LGALS3, LGALS4, LGALS8, LGR5, LIF, LOX, LPCAT3, LY6D, LYVE1, LYZ, MAPK1, MAPK3, MDM2, ME1, ME2, MET, MKI67, MRC1, MSLN, MSR1, MTHFD2, MTOR, MUC1, MUC2, MUC5AC, MYC, MYO1A

Column: 41416_2026_3577_MOESM1_ESM.xlsx-Supplementary_Table_3-Unnamed_4
Genes (50): NANOG, NCAM1, NCR1, NCR2, NCR3, NECTIN2, NOTCH1, NR4A1, NRP1, NSDHL, PDCD1, PDK1, PDPN, PECAM1, PEMT, PGAM1, PHGDH, PIK3CA, PKM, PLA2G10, PLA2G2A, PLTP, PMEPA1, POU5F1, PPY, PRF1, PRR15L, PTPRC, PVR, RB1, REG4, RET, RORC, S100A2, SCD, SCEL, SDC1, SDHB, SERPINA3, SERPINB3, SERPINB4, SERPINE2, SFN, SHH, SIGLEC15, SIGLEC9, SIRPA, SKP1, SLC16A3, SLC16A4

Column: 41416_2026_3577_MOESM1_ESM.xlsx-Supplementary_Table_3-Unnamed_5
Genes (49): SLC2A1, SMARCA2, SNAI2, SOAT1, SOX2, SOX9, SPHK1, SPHK2, SPINK4, SPRR1B, SPRR3, SQLE, SREBF1, SREBF2, ST3GAL1, ST3GAL4, ST6GAL1, ST6GALNAC1, ST6GALNAC3, ST6GALNAC4, TACSTD2, TBX21, TEK, TFF1, TFF2, TFF3, TGFB1, TIGIT, TIMP1, TNF, TNS4, TP53, TP63, TREM2, TSPAN8, TWIST1, UGCG, UGT1A1, USP8, VCAM1, VEGFA, VGLL1, VIM, VSIG2, WNT11, WNT7B, XBP1, XCR1, ZEB1

Column: 41416_2026_3577_MOESM4_ESM.xlsx-Fig_S2h-Hypoxia_related_genes_selection
Genes (299): ACACA, ACACB, ACLY, ACSL3, ACSL5, ACTA2, ADAM10, AFP, AGR2, AGR3, AKT1, ALB, ALG3, ALG8, AMY2A, ANLN, ANXA10, ANXA8L1, APOBEC3A, APOBEC3B, AREG, ATF4, B3GNT5, B4GALNT1, B4GALT3, B4GALT5, BCL2, BCL6, BTNL8, C1GALT1, C1GALT1C1, C5orf46, CA9, CCN2, CCN3, CCR7, CD14, CD163, CD19, CD1C, CD226, CD24, CD300A, CD300C, CD300LB, CD300LF, CD34, CD36, CD3D, CD3E, CD3G, CD4, CD40, CD44, CD48, CD68, CD74, CD80, CD86, CD8A, CD8B, CD96, CDH1, CDH17, CDH2, CEACAM5, CEACAM6, CEACAM8, CFD, CIITA, CLEC10A, CLEC17A, CLEC4A, CLRN3, CMAS, COL1A1, COL1A2, CPA1, CST6, CTBP2, CTLA4, CTSE, CTSV, CXCL12, CXCL8, CYP3A4, CYP3A7, DDAH2, DDIT3, DHRS9, EGF, EIF2A, EIF2AK2, EIF2AK3, ELOVL6, ENO1, ENPP3, EPCAM, ERBB2, ERN1, FADS1, FADS2, FAM3D, FAP, FAS, FASN, FCGR3A, FCGR3B, FDFT1, FGFBP1, FOXP3, FSCN1, FSTL3, FUT1, FUT2, FUT3, FUT4, FUT7, FUT8, FUT9, GALNT10, GALNT16, GALNT2, GAST, GATA3, GATA6, GDF15, GFRAL, GHRL, GPNMB, GPR87, GZMA, GZMB, HAVCR2, HGF, HIF1A, HMGCR, HNF4A, ICAM1, IDH1, IDH2, IFNG, IL10, IL11, IL12A, IL12B, IL17A, IL1B, IL2, IL4, IL6, INS, ISLR, ITGAM, ITGAV, ITGAX, ITGB3, ITGB5, KLF4, KLRK1, KRT15, KRT17, KRT19, KRT20, KRT6A, KRT6C, KRT7, LDHA, LDLR, LEMD1, LGALS1, LGALS2, LGALS3, LGALS4, LGALS8, LGR5, LIF, LOX, LPCAT3, LY6D, LYVE1, LYZ, MAPK1, MAPK3, MDM2, ME1, ME2, MET, MKI67, MRC1, MSLN, MSR1, MTHFD2, MTOR, MUC1, MUC2, MUC5AC, MYC, MYO1A, NANOG, NCAM1, NCR1, NCR2, NCR3, NECTIN2, NOTCH1, NR4A1, NRP1, NSDHL, PDCD1, PDK1, PDPN, PECAM1, PEMT, PGAM1, PHGDH, PIK3CA, PKM, PLA2G10, PLA2G2A, PLTP, PMEPA1, POU5F1, PPY, PRF1, PRR15L, PTPRC, PVR, RB1, REG4, RET, RORC, S100A2, SACK1A, SCD, SCEL, SDC1, SDHB, SERPINA3, SERPINB3, SERPINB4, SERPINE2, SFN, SHH, SIGLEC15, SIGLEC9, SIRPA, SKP1, SLC16A3, SLC16A4, SLC2A1, SMARCA2, SNAI2, SOAT1, SOX2, SOX9, SPHK1, SPHK2, SPINK4, SPRR1B, SPRR3, SQLE, SREBF1, SREBF2, ST3GAL1, ST3GAL4, ST6GAL1, ST6GALNAC1, ST6GALNAC3, ST6GALNAC4, TACSTD2, TBX21, TEK, TFF1, TFF2, TFF3, TGFB1, TIGIT, TIMP1, TNF, TNS4, TP53, TP63, TREM2, TSPAN8, TWIST1, UGCG, UGT1A1, USP8, VCAM1, VEGFA, VGLL1, VIM, VSIG2, WNT11, WNT7B, XBP1, XCR1, ZEB1

Column: 41416_2026_3577_MOESM4_ESM.xlsx-Fig_S2h-Unnamed_1
Genes (49): ACOT7, ADM, ALDOA, ANKRD37, ANLN, BNIP3, CA9, CDKN3, CHCHD2, CORO1C, CTSV, DDIT4, ENO1, ESRP1, GAPDH, GPI, HILPDA, HK2, KIF20A, KIF4A, LDHA, LRRC42, MAD2L2, MAP7D1, MCTS1, MIF, MRGBP, MRPL13, MRPL15, MRPS17, NDRG1, P4HA1, PFKP, PGAM1, PGK1, PSMA7, PSRC1, SEC61G, SHCBP1, SLC16A1, SLC25A32, SLC2A1, TPI1, TUBA1B, TUBA1C, TUBB6, UTP11, VEGFA, YKT6

Column: 41416_2026_3577_MOESM4_ESM.xlsx-Fig_S2h-Unnamed_2
Genes (200): ACKR3, ADM, ADORA2B, AK4, AKAP12, ALDOA, ALDOB, ALDOC, AMPD3, ANGPTL4, ANKZF1, ANXA2, ATF3, ATP7A, B3GALT6, B4GALNT2, BCAN, BCL2, BGN, BHLHE40, BNIP3L, BRS3, BTG1, CA12, CASP6, CAV1, CAVIN1, CAVIN3, CCN1, CCN2, CCN5, CCNG2, CDKN1A, CDKN1B, CDKN1C, CHST2, CHST3, CITED2, COL5A1, CP, CSRP2, CXCR4, DCN, DDIT3, DDIT4, DPYSL4, DTNA, DUSP1, EDN2, EFNA1, EFNA3, EGFR, ENO1, ENO2, ENO3, ERO1A, ERRFI1, ETS1, EXT1, F3, FAM162A, FBP1, FOS, FOSL2, FOXO3, GAA, GALK1, GAPDH, GAPDHS, GBE1, GCK, GCNT2, GLRX, GPC1, GPC3, GPC4, GPI, GRHPR, GYS1, HACL2, HAS1, HDLBP, HEXA, HK1, HK2, HMOX1, HOXB9, HS3ST1, HSPA5, IDS, IER3, IGFBP1, IGFBP3, IL6, INHA, IRS2, ISG20, JMJD6, JUN, KDELR3, KDM3A, KIF5A, KLF6, KLF7, KLHL24, LALBA, LARGE1, LDHA, LDHC, LOX, LXN, MAFF, MAP3K1, MIF, MT1E, MT2A, MXI1, MYH9, NAGK, NCAN, NDRG1, NDST1, NDST2, NEDD4L, NFIL3, NOCT, NR3C1, P4HA1, P4HA2, PAM, PCK1, PDGFB, PDK1, PDK3, PFKFB3, PFKL, PFKP, PGAM2, PGF, PGK1, PGM1, PGM2, PHKG1, PIM1, PKLR, PKP1, PLAC8, PLAUR, PLIN2, PNRC1, PPARGC1A, PPFIA4, PPP1R15A, PPP1R3C, PRDX5, PRKCA, PYGM, RBPJ, RORA, RRAGD, S100A4, SAP30, SCARB1, SDC2, SDC3, SDC4, SELENBP1, SERPINE1, SIAH2, SLC25A1, SLC2A1, SLC2A3, SLC2A5, SLC37A4, SLC6A6, SRPX, STBD1, STC1, STC2, SULT2B1, TES, TGFB3, TGFBI, TGM2, TIPARP, TKTL1, TMEM45A, TNFAIP3, TPBG, TPD52, TPI1, TPST2, UGP2, VEGFA, VHL, VLDLR, WSB1, XPNPEP1, ZFP36, ZNF292

Column: 41416_2026_3577_MOESM4_ESM.xlsx-Fig_S2h-Unnamed_3
Genes (13): ANLN, BCL2, CA9, CCN2, DDIT3, ENO1, IL6, LDHA, LOX, PDK1, PGAM1, SLC2A1, VEGFA
